Paper: PMC12534490 (part 1 of 4)
Source: Rummagene, which extracts columns of genes from supplementary tables. Genes are given as human symbols even where the study used another organism, and not in the table's order.

Column: 41598_2025_20307_MOESM1_ESM.xlsx-Table_S6-CD_8_T_effector
Genes (8): CD8A, IFNG, GZMA, CXCL9, GZMB, CXCL10, PRF1, TBX21

Column: 41598_2025_20307_MOESM1_ESM.xlsx-Table_S6-DDR
Genes (165): CETN2, POLQ, XAB2, ERCC6, RPA1, NEIL2, RNF168, GTF2H4, MSH2, DUT, EME2, NBN, EXO1, CLK2, MBD4, GTF2H2, RAD51B, RECQL5, XRCC2, POLH, RAD23A, TREX1, CDK7, POLN, RPA4, PCNA, FANCG, POLE, PRKDC, MAD2L2, HLTF, RPA3, FANCM, ERCC5, ENDOV, DCLRE1C, RBBP8, XRCC1, GTF2H1, GTF2H5, MUS81, HUS1, DCLRE1A, NUDT1, SHPRH, RAD17, H2AX, BRCA2, ALKBH3, RAD18, UBE2V2, RECQL4, MSH5, RAD1, TOPBP1, PALB2, ERCC2, XRCC4, FANCE, OGG1, TP53BP1, XRCC6, ATM, MLH3, TDP2, MRE11, ERCC4, SETMAR, RRM2B, REV3L, DMC1, DDB2, FANCC, RDM1, MLH1, MSH3, FEN1, POLD1, FANCF, UNG, MNAT1, EME1, RNF4, NEIL1, FANCI, RAD51, POLM, FANCB, PER1, APLF, FANCL, UBE2A, GTF2H3, POLI, PARP2, UVSSA, NTHL1, RAD23B, NHEJ1, FANCA, PNKP, ALKBH2, TDP1, BLM, RECQL, NEIL3, POLL, CHEK2, LIG1, RAD51C, PRPF19, ERCC8, XPC, DCLRE1B, RIF1, RAD54B, RPA2, MPG, CHAF1A, PARP3, POLG, ERCC1, APTX, MUTYH, TP53, HELQ, ATR, UBE2B, APEX2, MMS19, RAD52, MGMT, RAD9A, SMUG1, PARP1, LIG3, RAD54L, UBE2N, ERCC3, RNF8, MDC1, XRCC3, RAD50, LIG4, RAD51D, FAN1, APEX1, BRIP1, CHEK1, CCNH, FANCD2, DDB1, POLK, MSH4, MSH6, ATRIP, GEN1, XRCC5, PMS1, BRCA1, XPA, WRN, PMS2, POLB, SPRTN

Column: 41598_2025_20307_MOESM1_ESM.xlsx-Table_S6-APM
Genes (6): HLA-C, TAP1, B2M, HLA-B, HLA-A, TAP2

Column: 41598_2025_20307_MOESM1_ESM.xlsx-Table_S6-Immune_Checkpoint
Genes (7): CTLA4, LAG3, CD274, HAVCR2, PDCD1LG2, TIGIT, PDCD1

Column: 41598_2025_20307_MOESM1_ESM.xlsx-Table_S6-CellCycle_Reg
Genes (10): CDKN1A, MDM2, TP53, CCNE1, CCND1, ATM, CDKN2A, E2F3, FBXW7, RB1

Column: 41598_2025_20307_MOESM1_ESM.xlsx-Table_S6-Pan_F_TBRs
Genes (19): TAGLN, SH3PXD2A, IGFBP3, TNS1, ADAM19, HSPB1, ACTG2, SEMA7A, TPM1, PXDC1, CTPS1, FSTL3, CCN2, ADAM12, COL4A1, TGFBI, ACTA2, RFLNB, CNN1

Column: 41598_2025_20307_MOESM1_ESM.xlsx-Table_S6-EMT1
Genes (8): TWIST1, ZEB1, CDH1, CLDN3, CLDN4, VIM, ZEB2, CLDN7

Column: 41598_2025_20307_MOESM1_ESM.xlsx-Table_S6-EMT2
Genes (7): ROR2, LOXL2, TWIST2, AXL, WNT5A, TAGLN, FAP

Column: 41598_2025_20307_MOESM1_ESM.xlsx-Table_S6-EMT3
Genes (6): GATA6, ZEB1, TWIST1, SOX9, FOXF1, ZEB2

Column: 41598_2025_20307_MOESM1_ESM.xlsx-Table_S6-Cell_cycle
Genes (123): CDC14B, CHEK1, TFDP2, STAG2, BUB1B, YWHAG, YWHAB, SMC1A, CDKN2B, GADD45G, CCNB2, SKP2, CDKN1B, CDK4, ANAPC2, BUB3, MAD2L2, YWHAZ, TFDP1, ANAPC4, EP300, MAD2L1, CCNB3, CCNA2, CDC25C, PTTG1, GADD45A, CDC25A, ANAPC1, MCM7, ANAPC5, MCM6, CDK2, CDK7, CDC45, CCNB1, RAD21, ATM, MCM5, CCNE2, PKMYT1, ORC5, YWHAE, SMAD2, CCNE1, MCM4, ATR, SMC3, MDM2, CDC16, CDC27, E2F3, CDC7, CDKN2A, CCND3, SMAD4, CCNH, TTK, ORC1, ANAPC13, PTTG2, HDAC2, ORC4, RBL2, MCM2, RBL1, ABL1, CDK1, SMAD3, HDAC1, TGFB1, TGFB2, BUB1, DBF4, PLK1, RBX1, FZR1, E2F1, ANAPC11, RB1, CDC6, MCM3, ANAPC7, CHEK2, CDKN2C, PRKDC, SKP1, ESPL1, TGFB3, GSK3B, GADD45B, STAG1, TP53, CDKN1C, ZBTB17, WEE1, ORC3, SMC1B, CUL1, E2F4, CDC20, MYC, CREBBP, PCNA, CDC23, CDKN1A, E2F2, CCND1, CDC26, CDK6, ORC2, E2F5, YWHAQ, ANAPC10, SFN, ORC6, CDC25B, YWHAH, CCND2, CDKN2D, MAD1L1, CCNA1, CDC14A

Column: 41598_2025_20307_MOESM1_ESM.xlsx-Table_S6-Mismatch_Repair
Genes (23): LIG1, RPA4, RPA2, PCNA, POLD4, RFC3, RFC2, MLH1, RFC4, PMS2, EXO1, SSBP1, MSH6, RPA1, POLD3, MSH3, RFC1, POLD1, MSH2, MLH3, RPA3, RFC5, POLD2

Column: 41598_2025_20307_MOESM1_ESM.xlsx-Table_S6-Homologous_recombination
Genes (27): POLD4, RAD54B, POLD1, EME1, NBN, RAD51C, RAD51B, BLM, XRCC3, RAD54L, RPA1, RPA4, POLD2, MUS81, POLD3, BRCA2, SSBP1, RPA3, RAD51, RAD52, TOP3B, RAD50, MRE11, RAD51D, XRCC2, TOP3A, RPA2

Column: 41598_2025_20307_MOESM1_ESM.xlsx-Table_S6-Nucleotide_excision_repair
Genes (44): DDB1, MNAT1, POLE3, POLD4, CCNH, CDK7, RPA1, POLD1, POLD2, XPC, POLE4, ERCC1, CUL4B, ERCC3, RAD23B, ERCC2, GTF2H3, RPA4, GTF2H4, RFC5, POLE2, GTF2H5, GTF2H2, POLD3, CETN2, ERCC6, GTF2H1, ERCC4, RBX1, PCNA, XPA, RAD23A, RFC3, POLE, RPA3, DDB2, LIG1, ERCC5, RPA2, RFC4, ERCC8, RFC2, CUL4A, RFC1

Column: 41598_2025_20307_MOESM1_ESM.xlsx-Table_S6-DNA_replication
Genes (36): POLE2, POLD1, RPA1, SSBP1, POLE3, DNA2, POLD4, MCM5, MCM2, RFC5, RFC3, MCM3, POLD2, MCM6, POLA2, POLE4, LIG1, RPA2, RNASEH2A, PRIM1, FEN1, RNASEH2B, PRIM2, POLE, POLD3, MCM4, MCM7, RFC4, POLA1, PCNA, RNASEH1, RFC2, RNASEH2C, RPA4, RFC1, RPA3

Column: 41598_2025_20307_MOESM1_ESM.xlsx-Table_S6-Base_excision_repair
Genes (32): MBD4, POLD4, PARP1, POLE3, PARP3, POLE4, PARP4, NTHL1, OGG1, NEIL1, HMGB1, MUTYH, POLD2, POLE, POLD3, POLL, APEX2, NEIL3, FEN1, POLB, APEX1, POLD1, PCNA, LIG1, SMUG1, MPG, XRCC1, UNG, PARP2, LIG3, NEIL2, POLE2

Column: 41598_2025_20307_MOESM1_ESM.xlsx-Table_S6-TMEscoreA_CIR
Genes (61): MMP9, CCL5, BRIP1, CDT1, TRIM22, SLC2A14, HELLS, KIF18A, NLRC3, MND1, CCL3L3, WARS1, MCEMP1, CENPH, NLRP3, AIM2, CCL4, MICB, WDHD1, GBP4, RCC1, SLC2A3, BATF2, TAP1, HLA-DMA, IFNG, CLEC5A, CD8A, CD2, ARHGAP11A, ZBED2, STIL, ZNF367, PBK, SOCS3, BCL2A1, KLRC2, TYMP, HLA-DPB1, IDO1, GZMK, GZMB, E2F7, GBP5, GNLY, GPR84, CXCL11, CXCL9, PSAT1, DTL, NCOR2, TNFAIP2, CDCA2, CGAS, POLR3G, NFE2L3, ITK, GPR171, ETV7, CXCL10, UBD

Column: 41598_2025_20307_MOESM1_ESM.xlsx-Table_S6-TMEscoreB_CIR
Genes (169): PAPLN, BEX2, FAM3B, TNS1, HSPB8, ABCG2, FMO5, LTBP1, ZFPM2, TGFB1I1, NDN, MCC, PKIG, C3orf70, HMCN1, FHL1, AKT3, ARHGEF26, CAV1, SYNPO2, MAGI2, MAMDC2, AKR1C1, TMEM47, FOXF2, DST, DPYSL3, WLS, AKAP12, FGF7, ZSCAN18, RBP1, SELENOM, ESRRG, LDOC1, ACTG2, SPON1, HMGCS2, AOC3, ACTA2, THRB, REEP1, MAOB, COLEC12, ANK2, EDNRA, OGN, PDLIM3, ERICH5, CNRIP1, SYNPO, SVIL, ABCA8, DIXDC1, C11orf96, MGP, DCHS1, MYOCD, SELENOP, FABP4, MYEF2, TMEM100, SCRG1, PDGFRA, SFRP1, TSPAN7, ZNF415, MYL9, PIP4P2, ANTXR2, ARMCX1, MSRB3, CCDC80, PLEKHH2, RERG, PDK4, CH25H, TNC, CRYAB, FILIP1, EID1, MYH11, MXRA7, RUNX1T1, SCIN, MYLK, CYBRD1, PLAC9, CLDN11, CAVIN1, RBP4, ZNF677, C14orf132, SORBS2, BEX3, GNAI1, TTC28, FGF13, SRPX, FERMT2, SOBP, TRHDE, SETBP1, STON1, SMAD9, PPP1R3C, SSTR1, EML1, TSPAN18, TCEAL7, FAM13C, WFDC1, NBEA, MEOX2, PPP1R14A, RAI2, RGN, PKIB, CHIC1, DCN, COL14A1, ARHGAP28, AGT, TAGLN, EPHA7, DCLK1, SERPINE2, WASF3, SERP2, AMOTL1, PRICKLE2, GNG11, IRAG1, TSPYL5, CLMP, JAM3, ANKRD6, SYTL5, SYNC, TMEM150C, ZNF704, MAP1B, ACKR1, PDZRN3, GSTA4, PROS1, PID1, CNN1, PBX1, RBM24, GAS1, MAOA, TIMP2, DDR2, ZCCHC24, FBLN1, PSD3, PEG3, SGCE, PLN, ECRG4, SPARCL1, ARMCX4, MRGPRF, GREM1, CPE, PRKD1, SPOCK1, DACT1

Column: 41598_2025_20307_MOESM1_ESM.xlsx-Table_S6-CD8_Rooney_et_al
Genes (5): PRF1, CD8B, GZMB, GZMA, CD8A

Column: 41598_2025_20307_MOESM1_ESM.xlsx-Table_S6-B_cells_Rooney_et_al
Genes (10): FCRL3, FCRL1, RALGPS2, BTLA, BACH2, CD79B, CD79A, HVCN1, BANK1, BLK

Column: 41598_2025_20307_MOESM1_ESM.xlsx-Table_S6-Treg_Rooney_et_al
Genes (6): IL4, FOXP3, GPR15, CTLA4, IL32, IL5

Column: 41598_2025_20307_MOESM1_ESM.xlsx-Table_S6-Macrophages_Rooney_et_al
Genes (9): MMP9, FUCA1, CLEC5A, CYBB, CD68, GPNMB, HS3ST2, LGMN, TM4SF19

Column: 41598_2025_20307_MOESM1_ESM.xlsx-Table_S6-Neutrophils_Rooney_et_al
Genes (9): EVI2B, NLRP12, SELL, KDM6B, PADI4, MNDA, TRANK1, MEGF9, HSD17B11

Column: 41598_2025_20307_MOESM1_ESM.xlsx-Table_S6-pDCs_Rooney_et_al
Genes (10): CXCR3, PTCRA, IL3RA, PLD4, CLEC4C, LILRA4, IRF8, GZMB, IRF7, PHEX

Column: 41598_2025_20307_MOESM1_ESM.xlsx-Table_S6-Co_stimulation_APC_Rooney_et_al
Genes (11): SLAMF1, TNFSF18, TNFSF4, TNFSF8, TNFSF14, TNFSF9, CD70, ICOSLG, CD40, TNFSF15, CD58

Column: 41598_2025_20307_MOESM1_ESM.xlsx-Table_S6-Co_stimulation_T_cell_Rooney_et_al
Genes (13): CD226, TNFRSF25, CD28, TNFSF14, ICOS, CD27, SLAMF1, TNFRSF9, TNFRSF8, CD2, TNFRSF18, TNFRSF4, CD40LG

Column: 41598_2025_20307_MOESM1_ESM.xlsx-Table_S6-Co_inhibition_APC_Rooney_et_al
Genes (5): PDCD1LG2, CD274, VSIR, NECTIN3, LGALS9

Column: 41598_2025_20307_MOESM1_ESM.xlsx-Table_S6-Co_inhibition_T_cell_Rooney_et_al
Genes (10): CD244, TIGIT, CD160, LAG3, HAVCR2, BTLA, CTLA4, CD274, VSIR, LAIR1

Column: 41598_2025_20307_MOESM1_ESM.xlsx-Table_S6-Type_I_IFN_Reponse_Rooney_et_al
Genes (10): MX2, IFIT3, IRF7, RSAD2, DDX4, IFIT2, TNFSF10, MX1, IFIT1, ISG20

Column: 41598_2025_20307_MOESM1_ESM.xlsx-Table_S6-MHC_Class_I
Genes (11): HLA-B, PSMB8, HLA-G, HLA-F, HLA-A, PSMB9, TAP1, HLA-C, HFE, HLA-E, TAP2

Column: 41598_2025_20307_MOESM1_ESM.xlsx-Table_S6-MHC_Class_II
Genes (12): HLA-DRB5, HLA-DQB2, HLA-DQB1, HLA-DRB4, HLA-DRA, HLA-DRB3, HLA-DQA2, HLA-DPB1, HLA-DPA1, HLA-DQA1, HLA-DRB1, HLA-DQB3

Column: 41598_2025_20307_MOESM1_ESM.xlsx-Table_S6-T_cell_inflamed_GEP_Ayers_et_al
Genes (18): IL2RG, GZMK, CXCL13, HLA-E, CIITA, TAGAP, CXCL10, CD3D, CCL5, CD2, HLA-DRA, IDO1, CXCR6, CD3E, GZMB, STAT1, LAG3, NKG7

Column: 41598_2025_20307_MOESM1_ESM.xlsx-Table_S6-IFNG_signature_Ayers_et_al
Genes (6): CXCL10, CXCL9, IFNG, IDO1, STAT1, HLA-DRA

Column: 41598_2025_20307_MOESM1_ESM.xlsx-Table_S6-MDSC_Wang_et_al
Genes (38): CSF3, CD14, STAT1, STAT5A, IDO1, CSF2, NOS2, ANPEP, FUT4, IL4R, S100A9, CCL2, PTPRC, CD274, ENTPD1, TNF, TLR3, CD33, CXCR2, CD38, PDCD1, ITGAX, CSF1R, FOXP3, CD34, ITGAM, CXCL12, CD80, CXCR4, ARG1, STAT3, IL10, TLR4, CXCL8, CEACAM8, S100A8, TGFB1, CCR2

Column: 41598_2025_20307_MOESM1_ESM.xlsx-Table_S6-GPAGs
Genes (30): CCN1, TGFBR2, CDC42, EMCN, KLF4, CAV1, CYSLTR1, PLCD3, C3, ECSCR, CCR2, JUN, S1PR1, CASP8, GPX1, CX3CR1, SRPK2, TNFSF12, EGR3, CTNNB1, HHEX, FGF10, SCG2, PTGS2, ROCK1, IL1B, NR4A1, ANG, CXCL12, KRIT1

Column: 41598_2025_20307_MOESM1_ESM.xlsx-Table_S6-PPAGs
Genes (27): ADAM15, CXCL17, ANGPT2, VEGFA, WNT7B, ADAM8, PLXDC1, ADM2, ADGRG1, TGFBR1, MED1, NAA15, SPHK1, MYH9, GPI, ERBB2, COL4A1, ROCK2, EPHB3, TNFRSF1A, SHB, RBM15, IL18, E2F7, ITGA5, COL4A2, PGF

Column: 41598_2025_20307_MOESM1_ESM.xlsx-Table_S6-HLA_signature_gene
Genes (378): CD8A, HLA-DPB1, EPSTI1, IL12RB1, MUC16, ZAP70, GZMB, MZB1, SLAMF7, CHI3L1, RASGRP1, CLEC10A, PTPN22, BTLA, TNFAIP8L2-SCNM1, TOX, PLAAT4, NCR1, HLA-DRA, CCL18, DENND1C, GPR132, CD27, CD3D, THEMIS, LILRA4, IL10RA, PYHIN1, IL7R, UBASH3A, CDH8, CD247, TARP, FCRL5, RUNX3, TNFRSF9, MSLN, CIITA, NCKAP1L, CYTIP, MMP9, HMGCS2, DNASE1L3, SELPLG, LYZ, CYTH4, IL12RB2, SPOCK2, INA, CD22, HLA-DRB1, CD79B, GABRP, HLA-DOA, GPX2, GPR183, IKZF1, TNFRSF18, ZBP1, SFRP4, RNASE6, FCRL3, CLCA4, PSMB9, RSPO3, IRF8, CXCR5, SP140, HLA-DRB3, TTC16, FADS6, CD37, NUGGC, BATF2, CD69, IL12B, TNFRSF13B, SLFN12L, CXCL10, GZMK, SIT1, UBD, CR1L, TVP23A, TLR10, IFI44L, ACAP1, PTPRR, AMPD1, VNN2, IFI30, PIK3AP1, PHGR1, MROH2A, CCR6, IFNG, PLA2G2D, HLA-DOB, LTA, KIR2DL4, PTPRC, IL18RAP, TSHR, FUT7, GPR18, CHRNA6, TIFAB, TCL1A, CD53, SIGLEC7, PRF1, FGFR3, EVI2B, NKG7, SLITRK6, IL2RA, FCGR3A, CD2, LPA, CD84, WDFY4, IL21R, C1QC, MS4A1, ZNF831, CXCL9, CST7, CLECL1, SPIB, KLRC4, BTK, CLNK, HLA-DQB1, BIRC3, FCGR1A, LILRA6, TFF1, DHRS2, IL32, KCNA3, HLA-DQA2, CD6, PTGDS, TBC1D10C, TSPAN32, ITK, LILRB4, TNIP3, SUSD3, GP1BA, SPI1, CRTAC1, CLEC17A, SLAMF8, KLRC3, JSRP1, SPATC1, TRAT1, SIGLEC1, SIRPG, POU2AF1, BIN2, ITGAL, TRAF3IP3, CCL4L1, C11orf21, GPR171, CD80, FYB1, DTHD1, LTB, GDPD2, CTLA4, CCL4L2, OR2L5, MMP7, ITGAX, CCL5, ARRDC5, MARCO, COL4A3, SAMD3, PVRIG, KLRC1, FMO2, NCF1, FPR2, TNFSF8, CD5, P2RY10, ZBTB32, SNTG1, HTR3A, CD28, HLA-DPA1, BTBD16, FCER2, DNAJC5B, CCL21, PTPN7, CD3G, NCR3, FLT3, TAGAP, FDCSP, LY9, CNR2, LTF, SLC12A3, FXYD2, IL2RG, IL2RB, CD3E, ITGAD, CCL19, CCL23, SLC7A4, KCNJ10, LAIR1, CCR4, GNLY, CADM3, AOAH, CCL4, ANKRD29, ZBED2, EOMES, CCL3, KLRC4-KLRK1, CLEC4C, GZMM, CD52, LGALS2, GREM1, KLHDC7B, CD8B, CHI3L2, JAKMIP1, HLA-DRB4, KLRC2, CRTAM, CLEC4E, SLA2, TNFRSF17, HLA-F, CD7, TASL, CD48, GZMH, TBX21, C1QB, CD300LF, CCL8, FCRL4, RHOH, MYO1G, NIBAN3, CD79A, SAMSN1, ZC3H12D, CLEC6A, SECTM1, EEF1A2, RGL4, MYT1, ITGB2, SASH3, MAP4K1, KLRB1, OLR1, TTC24, COL4A4, KRT86, TNFRSF8, CD226, DOCK2, ARHGAP9, NLRP6, TMPRSS3, TFEC, CR1, GBP5, BCL2A1, SFRP2, KLRK1, PDCD1LG2, JCHAIN, ADAMDEC1, TOX3, HEATR9, COL9A1, DOK2, HLA-DQB2, SPN, C1QA, C4orf50, CD40LG, FCMR, DCANP1, NLRC3, SLAMF6, FASLG, RGS1, VPREB3, SCML4, ICOS, SLAMF1, BLK, CHIT1, CCR8, TIGIT, OR56B1, CD19, PDCD1, SLA, HK3, TLR8, RARRES1, CXCL13, CXCR3, SNX20, L1CAM, IGF2, FCRL2, CD74, IL4I1, ANKRD55, ZNF683, GPR174, CSF2RB, TNFSF13B, KIR3DL2, FCRL1, STAP1, CXCR6, CXCL11, IRF4, ABCD2, CYBB, FSTL4, OR52N4, ADGRG5, LILRB1, CR2, CD180, PDZK1IP1, CD38, KLRD1, ANXA10, SIGLEC10, PAX5, EVI2A, FMO1, KRT81, HAVCR2, LAG3, CCR5, LAX1, PNCK, LOC102723407, IGLL5, HLA-DMB, SERPINA1, GAPT, PLEKHS1, CXorf65, PLEK, IDO1, SH2D1A, CRB2, FOXP3, CCR2, SPOCK3, SHH, TRABD2A, SCIMP, GZMA, HCST

Column: 41598_2025_20307_MOESM1_ESM.xlsx-Table_S6-PPARgama_target_genes
Genes (10): PCK2, IRS2, GK, SLC27A4, CD36, SLC27A1, RETN, PLIN1, SLC2A4, LPL

Column: 41598_2025_20307_MOESM1_ESM.xlsx-Table_S6-B_cells_Danaher_et_al
Genes (8): BLK, SPIB, PNOC, MS4A1, FCRL2, CD19, TCL1A, TNFRSF17

Column: 41598_2025_20307_MOESM1_ESM.xlsx-Table_S6-Cytotoxic_cells_Danaher_et_al
Genes (10): NKG7, GZMA, PRF1, CTSW, KLRB1, GNLY, KLRD1, GZMB, GZMH, KLRK1

Column: 41598_2025_20307_MOESM1_ESM.xlsx-Table_S6-Mast_cells_Danaher_et_al
Genes (5): CPA3, TPSB2, HDC, TPSAB1, MS4A2

Column: 41598_2025_20307_MOESM1_ESM.xlsx-Table_S6-Neutrophils_Danaher_et_al
Genes (7): SIGLEC5, FCGR3B, FPR1, S100A12, CEACAM3, FCAR, CSF3R

Column: 41598_2025_20307_MOESM1_ESM.xlsx-Table_S6-T_cells_Danaher_et_al
Genes (6): TRAT1, CD3D, CD3E, SH2D1A, CD6, CD3G

Column: 41598_2025_20307_MOESM1_ESM.xlsx-Table_S6-TIP_Release_of_cancer_cell_antigens
Genes (38): IFNA10, IFNE, CALR, HSPA4, TGFB1, IFNA5, IFNA14, IFNA17, ANXA1, IFNA4, HSP90B1, IFNA16, IL10, IFNA13, HSPA12B, HSPA1B, HSPA1A, IFNA7, IFNA6, CXCL10, HSPA12A, IFNA1, HSPA5, HSPA9, HSPA13, HSP90AB1, HMGB1, IFNA2, IFNB1, IFNW1, HSP90AA1, HSPA8, PDIA3, HSPA14, IFNA8, HSPA6, HSPA2, IFNA21

Column: 41598_2025_20307_MOESM1_ESM.xlsx-Table_S6-TIP_Cancer_antigen_presentation_1
Genes (36): HLA-A, B2M, CD40, IFNA1, IL1B, CD40LG, IFNA4, NT5C, IFNA21, IFNA8, HMGB1, IFNA2, TLR1, IFNA17, TLR2, IFNA6, IL10, IFNA16, TLR9, TLR7, IFNA5, TLR3, IL4, IFNA14, TLR6, TNF, IFNA13, IFNA10, IFNA7, IL13, TAP1, TLR5, IL1A, TLR4, TLR10, TLR8

Column: 41598_2025_20307_MOESM1_ESM.xlsx-Table_S6-TIP_Priming_and_activation_1
Genes (58): NECTIN3, TNFRSF8, TNFSF18, MICA, TNFSF8, CD244, CD70, ICOS, CADM1, LGALS9, PDCD1, IL12A, RAET1G, CD274, MICB, SLAMF6, VSIR, CD160, CTLA4, TNFSF15, TIMD4, SLAMF1, TNFSF4, TNFSF14, CD27, CRTAM, LAIR1, IL12B, CD40, TNFRSF25, TNFRSF14, HAVCR1, TNFSF9, CD3G, HAVCR2, CD28, CD226, BTLA, CD2, SLAMF9, RAET1E, SLAMF8, IL2, TNFRSF18, CD3E, TNFRSF4, ICOSLG, TIGIT, LAG3, CD48, CD247, CD3D, CD40LG, CD58, PDCD1LG2, KLRK1, SLAMF7, TNFRSF9

Column: 41598_2025_20307_MOESM1_ESM.xlsx-Table_S6-TIP_Priming_and_activation_2
Genes (21): CTLA4, TIGIT, PDCD1LG2, IL12B, TNFRSF14, LAIR1, CD48, HAVCR2, CD160, TIMD4, LAG3, IL2, CD274, LGALS9, HAVCR1, VSIR, NECTIN3, PDCD1, BTLA, CD244, IL12A

Column: 41598_2025_20307_MOESM1_ESM.xlsx-Table_S6-TIP_Trafficking_of_immune_cells_to_tumors
Genes (38): CXCR3, CXCL11, CCL22, CCR4, CSF1, CXCL8, CCR10, CXCL6, CXCL1, CXCL2, CXCL13, CCL21, CXCR5, CXCR2, CCL20, CCL19, CXCL10, CCL28, CCL7, CCL11, CXCL16, CXCL5, CCL26, CXCR4, CCL2, CX3CL1, CXCL12, CCL3, CCL24, CCL1, CCR7, CCL17, CCR6, CXCL3, CCL5, CCL4, CCR5, CXCL9

Column: 41598_2025_20307_MOESM1_ESM.xlsx-Table_S6-TIP_Infiltration_of_immune_cells_into_tumors_1
Genes (9): EDNRB, ICAM1, VEGFA, IRF5, STAT1, EZH2, KLF2, DNMT1, ITGB2

Column: 41598_2025_20307_MOESM1_ESM.xlsx-Table_S6-TIP_Infiltration_of_immune_cells_into_tumors_2
Genes (5): DNMT1, VEGFA, EZH2, ICAM1, EDNRB

Column: 41598_2025_20307_MOESM1_ESM.xlsx-Table_S6-TIP_Recognition_of_cancer_cells_by_T_cells_1
Genes (25): MDM2, BTLA, ICOS, VTCN1, TAP1, TP53, TNFRSF4, ICOSLG, TNFSF14, MAGEA4, CD70, PDCD1, CD28, TNFSF9, BIRC5, CD274, CD40LG, TNFSF4, CD40, HLA-A, CD27, PDCD1LG2, CTLA4, B2M, TNFRSF9

Column: 41598_2025_20307_MOESM1_ESM.xlsx-Table_S6-TIP_Recognition_of_cancer_cells_by_T_cells_2
Genes (6): CD274, PDCD1LG2, VTCN1, BTLA, CTLA4, PDCD1

Column: 41598_2025_20307_MOESM1_ESM.xlsx-Table_S6-TIP_Killing_of_cancer_cells_2
Genes (22): LAG3, CXCL12, CCL2, IDO1, BTLA, VSIR, ARG1, IL10, MICB, CXCL8, HAVCR2, SMC3, IDO2, NOS2, NOS1, VTCN1, MICA, PDCD1, TGFB1, CCL28, ARG2, NOS3

Column: 41598_2025_20307_MOESM1_ESM.xlsx-Table_S6-TLS_Nature
Genes (9): SKAP1, CD79B, RBP5, EIF1AY, CCR6, CETP, CD1D, LAT, PTGDS

Column: 41598_2025_20307_MOESM1_ESM.xlsx-Table_S6-TMEscoreA_plus
Genes (25): RCC1, CXCL9, GNLY, CXCL10, KLRC2, CCL4, GBP5, CCL5, WARS1, ETV7, GZMB, UBD, ZNF367, BRIP1, IFNG, IDO1, CD8A, PSAT1, DTL, HELLS, CDT1, TAP1, CXCL11, GBP4, KIF18A

Column: 41598_2025_20307_MOESM1_ESM.xlsx-Table_S6-TMEscoreB_plus
Genes (18): ZCCHC24, JAM3, MCC, FILIP1, MCEMP1, PLEKHH2, PRICKLE2, C14orf132, TGFB1I1, CRYAB, MAMDC2, MXRA7, PROS1, PID1, PAPLN, TNS1, SYNPO, ANTXR2

Column: 41598_2025_20307_MOESM1_ESM.xlsx-Table_S6-B_cells_Bindea_et_al
Genes (27): GLDC, QRSL1, ABCB4, MEF2C, CR2, BACH2, MICAL3, SPIB, HLA-DOB, CD19, HLA-DQA1, SLC15A2, TNFRSF17, BLNK, COCH, GNG7, SCN3A, BLK, OSBPL10, BCL11A, MS4A1, FCRL2, CCR9, TCL1A, DTNB, PNOC, CD72

Column: 41598_2025_20307_MOESM1_ESM.xlsx-Table_S6-T_cells_Bindea_et_al
Genes (16): CD3G, TRAT1, NCALD, BCL11B, SH2D1A, ITM2A, CD28, LCK, PRKCQ, GIMAP5, CD2, CD96, CD3D, CD3E, CD6, SKAP1

Column: 41598_2025_20307_MOESM1_ESM.xlsx-Table_S6-T_helper_cells_Bindea_et_al
Genes (22): SLC25A12, NUP107, ICOS, UBE2L3, FAM111A, RPA1, ANP32B, BORA, DDX50, SEC24C, PHF10, CD28, BATF, GOLGA8A, ASF1A, LRBA, FRYL, NAP1L4, SRSF10, ITM2A, PPP2R5C, ATF2

Column: 41598_2025_20307_MOESM1_ESM.xlsx-Table_S6-Tcm_Bindea_et_al
Genes (34): PCNX1, PCM1, FOXP1, CDC14A, ATF7IP, TXK, HNRNPH1, CYLD, RPP38, ST3GAL1, KMT2A, INPP4B, REPS1, NFATC3, USP9Y, AQP3, TRAF3IP3, CASP8, DOCK9, FYB1, CEP68, POLR2J2, PHC3, ATM, SLC7A6, PSPC1, CREBZF, TIMM8A, MAP3K1, SNRPN, KLF12, IFT38, STX16, NEFL

Column: 41598_2025_20307_MOESM1_ESM.xlsx-Table_S6-Tem_Bindea_et_al
Genes (12): MEFV, CCR2, AKT3, GDPD5, EZR, NFATC4, FLI1, EWSR1, DDX17, TBCD, LTK, TBC1D5

Column: 41598_2025_20307_MOESM1_ESM.xlsx-Table_S6-Th1_cells_Bindea_et_al
Genes (26): DUSP5, CD38, LRRN3, LRP8, DGKI, APOD, IFNG, BST2, DPP4, IL22, CSF2, LTA, EGFL6, HBEGF, CCL4, BTG3, APBB2, IL12RB2, ATP9A, ZBTB32, CD70, GGT1, SYNGR3, SGCB, CTLA4, DOK5

Column: 41598_2025_20307_MOESM1_ESM.xlsx-Table_S6-Th2_cells_Bindea_et_al
Genes (26): ANK1, PMCH, WDHD1, MB, ADCY1, CENPF, LAIR2, MICAL2, CXCR6, CDC7, DHFR, HELLS, IL26, NEIL3, GSTA4, PTGIS, SNRPD1, BIRC5, SLC39A14, LIMA1, EVI5, SMAD2, CDC25C, GATA3, PHEX, AHI1

Column: 41598_2025_20307_MOESM1_ESM.xlsx-Table_S6-TFH_Bindea_et_al
Genes (32): CHI3L2, ST8SIA1, SLC7A10, LDLRAD4, B3GAT1, CXCL13, PASK, MAGEH1, SH3TC1, ELAPOR1, MRTFB, TOX, SIRPG, H4C12, MAF, POMT1, MYO6, KCNK5, TSHR, PVALB, CXCR5, SMAD1, PDCD1, ICA1, CHGB, CDK5R1, STK39, HEY1, MYO7A, PTPN13, THADA, ZNF764

Column: 41598_2025_20307_MOESM1_ESM.xlsx-Table_S6-CD8_T_cells_Bindea_et_al
Genes (36): SF1, KAT6A, FLT3LG, CD8A, ZNF609, ZNF22, TMEM259, LIME1, ZFP36L2, SRSF7, VAMP2, LEPROTL1, DNAJB1, CAMLG, ZEB1, PF4, TMC6, ZNF91, PRF1, THUMPD1, ABT1, TLE5, SLC16A7, PRR5, TBCC, APBA2, PPP1R2, TSC22D3, GZMM, GADD45A, CDKN2AIP, RBM3, HAUS3, ARHGAP8, CD8B, KLF9

Column: 41598_2025_20307_MOESM1_ESM.xlsx-Table_S6-Cytotoxic_cells_Bindea_et_al
Genes (16): KLRF1, GZMA, KLRK1, GZMH, KLRD1, APBA2, CTSW, DUSP2, KLRB1, GNLY, NKG7, SIGIRR, APOL3, RUNX3, RORA, ZBTB16

Column: 41598_2025_20307_MOESM1_ESM.xlsx-Table_S6-NK_cells_Bindea_et_al
Genes (28): ZNF747, FUT5, ATL2, ZNF528, XCL1, PSMD4, PRX, ZNF205, TINAGL1, IGFBP5, SPN, FZR1, FGF18, ADARB1, PPP4R3A, PDLIM4, NCR1, CDC5L, TBXA2R, SLC30A5, LDB3, TCTN2, BCL2, MRC2, ALDH1B1, MCM3AP, XCL2, MAPRE3

Column: 41598_2025_20307_MOESM1_ESM.xlsx-Table_S6-NK_CD56dim_cells_Bindea_et_al
Genes (23): XCL1, GTF3C1, KIR2DL3, MPPED1, FOXJ1, S1PR5, PLA2G6, PMEPA1, KIR3DS1, KIR2DS5, MUC3B, MADD, KIR2DS2, TRAPPC9, GZMB, KIR2DS1, SPON2, DUSP4, IL21R, RRAD, KIR3DL2, KIR3DL3, KIR3DL1

Column: 41598_2025_20307_MOESM1_ESM.xlsx-Table_S6-DC_Bindea_et_al
Genes (7): CCL17, NPR1, HSD11B1, PPFIBP2, CCL22, CCL13, CD209

Column: 41598_2025_20307_MOESM1_ESM.xlsx-Table_S6-iDC_Bindea_et_al
Genes (30): VASH1, MS4A6A, FZD2, CD1A, FABP4, GUCA1A, TACSTD2, NUDT9, CARD9, PREP, DCSTAMP, SYT17, MMP12, ABCG2, PPARG, CSF1R, SLC7A8, LMAN2L, CH25H, CD1B, GSTT1, CTNS, CLEC10A, SLC26A6, BLVRB, CD1E, CD1C, F13A1, RAP1GAP, HS3ST2

Column: 41598_2025_20307_MOESM1_ESM.xlsx-Table_S6-aDC_Bindea_et_al
Genes (5): IDO1, OAS3, CCL1, LAMP3, EBI3

Column: 41598_2025_20307_MOESM1_ESM.xlsx-Table_S6-Eosinophils_Bindea_et_al
Genes (30): TIPARP, SIAH1, PTGDR2, MYO15B, EPN2, TGIF1, KCNH2, TRMO, GALC, RRP12, ACACB, CAT, CLC, ADGRE1, HES1, SYNJ1, CD101, THBS1, CYSLTR2, KBTBD11, ABHD2, SMPD3, IL5RA, RCOR3, HRH4, CCR3, THBS4, TKTL1, H1-2, RNASE2

Column: 41598_2025_20307_MOESM1_ESM.xlsx-Table_S6-Macrophages_Bindea_et_al
Genes (33): RAI14, GPC4, MARCO, COLEC12, BCAT1, CTSK, CD84, SGMS1, DNASE2B, EMP1, FN1, PTGDS, GM2A, PCOLCE2, ANOS1, CHIT1, SCG5, APOE, CYBB, CXCL5, ME1, MSR1, COL8A2, CHI3L1, CD68, SCARB2, SULT1C2, ATG7, CCL7, FDX1, CD163, CLEC5A, MS4A4A

Column: 41598_2025_20307_MOESM1_ESM.xlsx-Table_S6-Mast_cells_Bindea_et_al
Genes (28): CPA3, CALB2, VWA5A, PTGS1, NR0B1, MLPH, MS4A2, CTSG, CMA1, MAOB, MPO, KIT, PRG2, SIGLEC6, ADCYAP1, PPM1H, ELANE, TPSAB1, HDC, SCG2, HPGD, ABCC4, TAL1, TPSB2, SLC24A3, SLC18A2, CEACAM8, GATA2

Column: 41598_2025_20307_MOESM1_ESM.xlsx-Table_S6-Neutrophils_Bindea_et_al
Genes (27): CRISPLD2, CD93, DYSF, FCAR, SLC25A37, KCNJ15, MME, HPSE, CEACAM3, ALPL, CREB5, S100A12, BST1, G0S2, CSF3R, CXCR2, SLC22A4, TNFRSF10C, TECPR2, SIGLEC5, FPR2, PDE4B, MGAM, FCGR3B, CYP4F3, LILRB2, FPR1

Column: 41598_2025_20307_MOESM1_ESM.xlsx-Table_S6-SW480_cancer_cells_Bindea_et_al
Genes (35): KLK6, SLC6A8, TRIM29, LRFN4, IGF2, JAG2, S100A3, CDK16, SLC27A5, KRT5, TEAD4, CCND1, RBP1, NTSR1, ITGB4, RPP25, VSNL1, BMP7, ASPSCR1, HOXA9, F12, EEF1A2, FGF3, S100A2, STRA6, BAMBI, BMP4, RHOD, DHRS2, MFAP2, KRT13, FKBP4, INHBB, DEFA5, SLC1A5

Column: 41598_2025_20307_MOESM1_ESM.xlsx-Table_S6-Normal_mucosa_Bindea_et_al
Genes (32): CDH17, DCN, IGFBP7, CRIM1, NFIB, COL3A1, PLPP3, MYLK, TPM1, RGS5, CAV1, SPARCL1, CALD1, FXYD3, HEPH, MGP, GNA11, TSPAN8, AGR2, LAMA4, WASL, ADH1B, TAGLN, C1R, CEACAM5, MYH11, ACTG2, LGALS4, FBLN1, GNG12, IGFBP5, KRT20

Column: 41598_2025_20307_MOESM1_ESM.xlsx-Table_S6-Antigen_Processing_and_Presentation_Li_et_al
Genes (135): ULBP3, HLA-DMA, PSMD11, RFX5, RELB, PROCR, FCGRT, ERAP2, HSPA1A, KIR3DL1, SLC10A2, PSMD5, PSMC4, KLRC2, CLEC4M, IFNA21, CIITA, HLA-DOB, HLA-DPA1, HLA-DRA, FCER1G, KIR3DL2, IFNA5, TAP2, HLA-B, PSME3, LGMN, HSPA1B, HLA-DPB1, HSP90AA1, KIR2DL4, ICAM1, TAP1, KIR2DL1, TRPC4AP, HSPA1L, IFNA10, IFNA17, PSMD6, CANX, UBR1, IFNA2, IFNA14, RAET1L, TAPBPL, TAPBP, RFXAP, B2M, CD1D, PSMD13, IFNA8, HLA-DMB, NFYA, HSPA8, HLA-A, IFNA4, PSMC2, MICB, MICA, CD8A, PSME2, ERAP1, HLA-E, PSMD2, HFE, CD8B, PSMC5, CTSS, CD1B, CD4, HSPA2, NFYB, IFNA16, ECPAS, HLA-DQA2, HLA-DRB1, HLA-DQB1, KIR3DL3, HLA-DQA1, HLA-C, IFI30, CREB1, CD209, CTSB, PSMD1, HSPA5, KLRC3, IFNA6, IFNG, IFNA7, CD1A, THBS1, NFYC, PSME1, KLRC1, CALR, ULBP2, PSMD8, PSMC3, ULBP1, HSP90AB1, CD1E, HLA-F, RAET1G, MR1, HSPA6, RFXANK, CD1C, KLRC4, HLA-DOA, HLA-G, HSPA4, UBXN1, PSMD14, LTA, PSMD10, AZGP1, PSMB8, CD74, RAET1E, PSMC1, PSMD3, KIR2DL3, ADRM1, PSMD4, PSMC6, IFNA1, HLA-DRB5, PSMD7, AP3B1, PDIA3, CTSE, PDIA2, KLRD1, IFNA13

Column: 41598_2025_20307_MOESM1_ESM.xlsx-Table_S6-Antimicrobials_Li_et_al
Genes (461): HMGB1, APOBEC3G, HAMP, OAS1, F2R, SKIC2, CXCR4, DEFB108B, JUND, NEO1, RBP1, CCL28, S100B, LEAP2, MASP1, AGER, CCR3, IFNA1, MPO, FABP2, CXCL13, RNASE2, SFTPA1, ITGAV, TLR2, DEFB121, TMPRSS6, EED, PGLYRP4, CHIT1, SFTPA2, RIGI, LTBP1, DEFB132, PCSK2, PTGS2, S100A7, DEFB105B, UMODL1, ISG20, CCL16, PLAU, CAMP, SLC11A1, TINAGL1, APOM, COLEC10, PDYN, S100A13, APOH, IFIH1, APOBEC3F, NOX3, CD4, CCL15, ROBO3, MARCO, C8G, MBL2, PAEP, CYBB, DEFA6, ZYX, MX1, NEDD4, SPAG11B, RELA, EIF2AK2, FABP3, IFNAR1, DEFB118, PTX3, VEGFA, PGLYRP1, LCNL1, DEFB103A, IRF3, CCR5, S100A12, TCF7L2, S100A8, LEP, PTGDS, ARRB1, IREB2, HTN3, DEFB126, CCR10, CXCL10, CXCL1, ELAVL1, HCK, GDF15, XCL2, CXCL5, LTF, MAPK3, PPIA, DEFB128, CREB1, TAFA1, CCL4, PML, HRG, ISG15, HLA-B, KCNH2, IFNG, IL2, OASL, FABP6, MUC5AC, TGFB1, LBP, CCL5, PDGFRA, DMBT1, AQP9, F2RL1, ACTA1, CLDN4, TMSB4X, CCL8, DEFB130A, VCAM1, B2M, MAPK8, KLKB1, CCL13, DLL4, TFR2, PRDX1, TBK1, FCN2, CACYBP, CRABP2, TNFRSF10B, DEFB107A, FABP9, PF4V1, KNG1, DEFB119, DEFB131A, APOBEC3A, DEFB1, HTN1, IL6, KLRK1, SOCS1, IRF5, CD8A, LRP1, GBP2, DEFA1, IL10, LCN15, PDF, IDO1, TMSB15A, DEFB116, APOBEC3C, CSRP1, TPT1, S100P, CCL2, IFNAR2, MSR1, DEFB129, CCL20, SYTL1, NOS2, CD40LG, DEFA4, CCL1, CCL19, HJV, ACTG1, PGLYRP2, DAXX, FGF2, LALBA, ORM1, TRIM22, DUOX2, ECD, CCL17, DEFB114, DEFB112, CCL4L2, CCL26, IRF1, RBP4, OLR1, S100A6, SOD1, DES, MX2, CCR8, CCL11, LCN10, DEFA5, PI15, FABP12, MIF, ABCC4, IL4, BACH2, NFKBIZ, VIM, A2M, IRF7, DEFB125, ALB, IL22, ZC3HAV1L, DEFB127, ARG2, CCL7, S100A2, APOD, CCL18, IL17A, CCL23, HFE, MAPT, MMP12, HMOX1, DEFB113, MMP9, SFTPD, DEFA3, DEFB104A, IL13, PI3, BPHL, MUC4, LTA, LCN8, IL12B, DCD, COLEC12, JAK1, PDCD1, WFDC2, FURIN, TNF, CDH1, ANXA6, PDGFRB, TANK, S100A14, GRN, ORM2, SLC22A17, TRAF3, CCL3L3, ELN, REG3G, RBP2, SOCS3, NLRX1, LTB4R, RBP5, FABP7, PPARG, PIK3CG, TLR3, R3HDML, IL1B, DEFB134, TCHHL1, LCN1, SERPIND1, LPA, TRIM5, FASLG, STING1, APOBEC3H, HDAC1, CCL24, IFNB1, TLR8, NOD1, DEFB115, TXK, RNASE3, PPP4C, CTSS, FABP4, SLPI, TRIM27, MAP2K1, PRDX2, VTN, SP1, PMP2, CXCL12, MAVS, TAFA5, CCR4, CCL25, DHX58, TLR1, MASP2, PCSK1, FABP5, ZC3HAV1, CSK, ADIPOQ, WFIKKN1, CCR1, CXCL9, CD81, IL1A, S100G, PTK2B, CXCR6, DEFB124, BCL3, S100A11, AHNAK, TK2, SPAG11A, LIMS1, HGF, IL18, CXCL2, AEN, NOX4, BECN1, LMBR1L, TAFA3, TNFSF11, S100A1, IFNGR1, BPI, IL15, TNFRSF10A, DEFB103B, LMBR1, MAPK14, IKBKE, IL27, TYK2, DCK, PLSCR1, SEMG1, CXCL6, NOS1, PROC, TMSB15B, MAP2K2, SERPINA3, XCL1, LYZ, CD86, MAPK1, NOX1, DEFB104B, PTGDR, CST4, LCN12, CCL21, IL7R, S100A16, GNLY, DEFB107B, CRP, PF4, SPINK5, CCL27, TNFSF4, TNFSF10, JAK2, ISG20L2, FGR, CCL14, CCR7, RBP7, LCN2, BST2, STAB2, CD14, ELANE, TAFA4, CCL3, LANCL1, ILK, BIRC5, VDR, NDRG1, PLTP, DEFB105A, PGLYRP3, GNAI1, GFAP, TAFA2, PPBP, CXCL11, JUN, DEFB106A, CXCL16, TPM2, TLR4, PLA2G2A, LCN9, STAT3, CYLD, UNC93B1, PLAAT4, ADAR, CD40, S100A9, CCL22, NOD2, S100A7A, AZU1, TMSB4Y, OBP2A, DEFB136, CELA1, STAT1, RNASEL, WNT5A, FGA, S100A3, DEFB110, OBP2B, PTK2, SEMG2, DEFB123, CTSG, CRABP1, DDX17, SLC40A1, S100A5, S100A10, NFKB1, TNFAIP3, CCR6, IRF9, ACO1, DEFB106B, PGC, RNASE7, RSAD2, NOX5, PRTN3, CXCL3, SRC, TLR7, HTR1A, TMSB10, DUOX1, CXCL14, CETP, TFRC, PENK, S100Z, LCN6, SLC29A3
